Paper: PMC8354739
Gene lists read by software from the paper's tables and supplementary files (Rummagene). Names were converted to human gene symbols, whatever the organism studied; row order is not kept.

Column: jir-14-3739.nxml--Variables
Caption: no significant differences in serum checkpoint proteins between the acute and subacute stage samples (**Table 4**)  Expression of the Checkpoint Proteins in the Acute-Stage and Subacute-Stage Serum SamplesSurvival n = 34BTLACD27CD28CD40CD80/B7-1CD86/B7-2CTLA-4GITRGITRLHVEMICOSLAG-3PD-1PD-L1TIM-3TLR-2
Genes (10): BTLA, CD27, CD274, CD28, CD40, CTLA4, ICOS, TNFRSF14, TNFRSF18, TNFSF18
